Paper: PMC4117451
Gene lists read by software from the paper's tables and supplementary files (Rummagene). Names were converted to human gene symbols, whatever the organism studied; row order is not kept.

Column: pgen.1004508.s015.xlsx-Sheet1-nearest_gene
Caption: loci [10] show some enrichment for lower POE P-values (Supplemental Data S1, Tables S9, **S10**)  POE association P-values for the top 58 independent SNPs with BMI-association P-value <10−5 in the largest-to-date meta-analysis [10].(XLSX)  Click here for additional data file
Genes (50): ADCY3, ADCY9, ANKDD1B, BCDIN3D, BDNF, BTBD2, CADM2, DENND1A, EPB41L4B, ETV5, FTO, GNPDA2, GPRC5B, HIP1, HNF4G, HTR1A, KCTD15, LINGO2, LMX1B, LRP1B, MAP2K5, MMS22L, MTCH2, MTIF3, NEGR1, NFE2L1, NRXN3, OLFM4, PACSIN1, PATJ, PIK3C3, PRKD1, PTBP2, PTPRG, QPCTL, RASA2, REG3A, RPTOR, SCG3, SEC16B, SH2B1, SIX3, SLC39A8, STK33, TFAP2B, TMEM18, TNNI3K, ZC3H4, ZFP64, ZNF608

Column: pgen.1004508.s014.xlsx-Sheet1-nearest_gene
Caption: reported BMI-associated loci [10] show some enrichment for lower POE P-values (Supplemental Data S1, **Tables S9**)  POE association P-values for the 32 SNPs associated with BMI in the largest-to-date meta-analysis [10].(XLSX)  Click here for additional data file
Genes (30): ANKDD1B, BCDIN3D, BDNF, CADM2, DNAJC27, ETV5, FTO, GNPDA2, GPRC5B, KCTD15, LINGO2, LRP1B, MAP2K5, MTCH2, MTIF3, NEGR1, NRXN3, NUDT3, PRKD1, PTBP2, QPCTL, SEC16B, SH2B1, SLC39A8, STK33, TFAP2B, TMEM18, TNNI3K, ZC3H4, ZNF608
